Source: Rummagene, which extracts columns of genes from supplementary tables. Genes are given as human symbols even where the study used another organism, and not in the table's order.

Genes (8): SIT1, SLC1A4, SLC36A2, SLC36A3, SLC36A4, SLC38A2, SLC38A4, SLC6A7
Column: elife-76963.nxml--Alias
Caption: transcriptomic data identified Slc38a2 as the highest expressed putative proline transporter in calvarial cells (**Table 3**)  mRNA expression of putative proline transportersSNAT2ASCT1PAT4PAT1SNAT4PAT2B0AT2PAT3PROTSIT2SIT1B0AT1

Paper: PMC9007586
